Paper: PMC5510899
Source: Rummagene, which extracts columns of genes from supplementary tables. Genes are given as human symbols even where the study used another organism, and not in the table's order.

Column: pgen.1006876.s018.docx-0-Human_Name
Caption: the presence of at least one ESRE consensus motif in the promoter regions (see **S9 Table**)  List of selected human genes with ESRE sites.(DOCX)  Click here for additional data file
Genes (11): PMM2, MPI, HSPA8, GBA2, DUSP21, CDC42, UGP2, GRTP1, C4orf33, CRYAB, BECN1
